Paper: PMC8025027
Gene lists read by software from the paper's tables and supplementary files (Rummagene). Names were converted to human gene symbols, whatever the organism studied; row order is not kept.

Column: EMBR-22-e50128-s010.xlsx-Dataset_EV3-Gene_name
Caption: & Dewey, 2011. The reads of EBV and host genome are listed in Dataset **EV4**  Dataset EV3  Click here for additional data file
Genes (254): ABCF2, ACAP2, ACIN1, ACTB, ACTN1, ADAR, AGO1, AGO2, AKAP8L, ALB, AP1B1, AP2A1, AP2A2, AP2B1, AP3D1, ATP5F1B, ATXN2, ATXN2L, BAG3, BMS1, CAMSAP3, CAPRIN1, CAPRIN2, CCNK, CDC27, CDC5L, CEP78, CHD2, CHD6, CKAP2, CKAP2L, CLASP2, CLIC6, CLTC, CMTR2, CNOT10, COL17A1, COPA, COPB1, COPB2, CSDE1, CSF2RB, DACH2, DBR1, DCD, DDX1, DDX17, DDX20, DDX21, DDX27, DDX3X, DDX54, DDX60, DDX60L, DHX15, DHX30, DHX37, DHX57, DHX58, DHX9, DNAJC2, DNAJC21, EEF2, EIF3A, EIF3B, EIF4B, EIF4G1, EIF4G2, EIF5B, EPRS1, ERC1, ESYT2, EWSR1, FAM111B, FAM120A, FIP1L1, FLII, FMR1, FUS, FXR1, GEMIN5, GNL2, GNL3L, GTPBP1, GTPBP4, HBA1, HBB, HERC5, HMMR, HNRNPM, HNRNPR, HNRNPU, HNRNPUL1, HP1BP3, HSP90AA1, HSP90AB1, HSPA5, HSPA8, HSPA9, IARS1, IBTK, IDH1, IFI16, ILF3, KHSRP, KIF11, KIF14, KIF1B, KIF1C, KIF2A, KIF2B, KRT1, KRT10, KRT14, KRT16, KRT2, KRT5, KRT6A, KRT6B, KRT9, LAMB3, LAMC2, LARP1, LARP4, LARP4B, LMO7, LRRK2, LSG1, LTV1, LYST, LYZ, MAP3K20, MAP4, MAP4K4, MAP7, MAPK6, MARK2, MATR3, MCM3, MCM5, MCM7, METTL16, MIS18BP1, MKLN1, MOGS, MSN, MT-ATP6, MTA2, MTDH, MVP, MYBBP1A, NCBP1, NEMF, NFXL1, NHSL3, NKRF, NSUN2, NUCLEOLIN, NUFIP2, OTUD4, PABPC1, PABPC1L, PABPC4, PAN2, PAN3, PARN, PATL1, PHLDB2, PKP2, PKP3, PLEKHA5, PLG, PLOD1, PNPLA6, PPFIA1, PRC1, PRMT5, PRPF3, PSMD2, PUM1, PXDN, QRICH2, RAD50, RANBP9, RASAL2, RBM10, RBM14, RBM26, RBM27, RBM6, RCOR1, RFC1, RIOK1, RIOK2, RNF10, ROR2, RPS6KA4, RRP12, SACK1H, SCYL2, SECISBP2L, SF3B1, SF3B2, SFPQ, SFSWAP, SLAIN2, SLC25A5, SLFN5, SMC1A, SMC2, SMC3, SMC4, SMG6, SRPK1, SRSF6, SSRP1, SUN2, SUPT16H, SUV39H1, SYNCRIP, TBL3, TBXAS1, TDRD3, THRAP3, TJP2, TOP1, TOP2B, TOP3B, TRAP1, TRIM56, TRMT1L, TRMT2A, TSR1, TUBA3C, TUBB3, TUFM, U2SURP, UBC, UBTF, UCK1, UHRF1, UPF2, VCP, VTN, WBP11, WDR11, WDR26, XRCC5, YBX1, YTHDC2, YTHDF1, ZBTB24, ZC3H18, ZSWIM7
